Paper: PMC9883428
Source: Rummagene, which extracts columns of genes from supplementary tables. Genes are given as human symbols even where the study used another organism, and not in the table's order.

Column: CAM4-12-1616-s001.docx-1-Gene_markers
Caption: the corresponding non‐tumor lung tissues (NTL), except for two cohorts (GSE20189 and GSE39345) (Table **S1**)  Table S1 Table S2 Table S3  Click here for additional data file
Genes (64): PTGS2, CD19, KIR3DL3, HLA-DRA, TGFB1, ITGAX, CD7, IL13, CD163, STAT6, MS4A4A, CEACAM8, STAT3, CD1C, STAT4, CCR10, BCL6, ITGAM, CD79A, STAT5A, CSF1R, IL17A, NOS2, KIR2DS4, LAG3, KIR3DL1, HAVCR2, TBX21, HLA-DPB1, VSIG4, CD8B, CD86, IL10, NRP1, HLA-DPA1, TGFBR2, CD68, CCR8, CD8A, STAT5B, KIR2DL4, KIR3DL2, TNF, IRF4, GZMB, PDCD1, CCL2, HLA-DQB1, GATA3, IRF5, CD2, XCL1, AHR, CCR7, KIR2DL3, CTLA4, STAT1, FOXP3, IL21, CD3D, SPI1, KIR2DL1, IFNG, CD3E
